Paper: PMC7397566
Gene lists read by software from the paper's tables and supplementary files (Rummagene). Names were converted to human gene symbols, whatever the organism studied; row order is not kept.

Column: v1.xml-Table_1-Gene_ID
Genes (20): LIPE, PPARA, HDAC3, LPL, RPL19, SREBF1, PLIN2, DNMT3B, DNMT1, EZH2, SUV39H1, DNMT3A, PLIN1, LIPC, HDAC2, SIRT1, KDM1A, SMYD3, EP300, HDAC1
